Paper: PMC10682311
Source: Rummagene, which extracts columns of genes from supplementary tables. Genes are given as human symbols even where the study used another organism, and not in the table's order.

Column: 13244_2023_1557_MOESM1_ESM.docx-1-Features
Caption: were deemed reliable. For additional details on the ICC analysis, please refer to the **Supplementary Material**  Additional file 1: Supplementary Table 1. Radiomics features selected in the training cohort. Supplementary Table 2. transcriptomics features selected in the training cohort. Supplementary Table 3. Deep learning features selected in the training cohort. Supplementary Fig. 1a. The calibration curve of multi-model in the training and testing cohorts. b The decision curve analysis of multi-model in the training and testing cohorts. Supplementary Fig. 2. Bar graphs of immune cell infiltration in the low-risk (group 1) and high-risk (group 2) groups in the multi-model. Supplementary Fig. 3. Scatter plot of immune cell infiltration in the low-risk (group 1) and high-risk (group 2) groups in the multi-model
Genes (16): UNC5D, SIX2, PYCR1, BDNF, SMLR1, AVPR1A, TEKT2, PITX2, NECAB2, LILRA6, PLA1A, AJAP1, PIK3R6, GDPD3, GJA4, EDN2
